Gene lists read by software from the paper's tables and supplementary files (Rummagene). Names were converted to human gene symbols, whatever the organism studied; row order is not kept.

Genes (14): ACADL, HMOX2, COA4, PON2, ACSS1, NQO1, COA5, COX4I2, GPX3, GPX7, MGST2, MRPL35, MRPL42, NDUFAF8
Column: main.nxml-Table_1-Protein

Genes (8): SDHA, MPC1, IDH2, PFKP, LDHA, DLST, MPC2, HK2
Column: main.nxml-Table_E1-Antibody

Paper: PMC12745004
